Source: Rummagene, which extracts columns of genes from supplementary tables. Genes are given as human symbols even where the study used another organism, and not in the table's order.

Genes (16): APC, ATM, BRCA1, BRCA2, CCND1, ERBB2, FGF3, HRAS, KRAS, MLH1, MSH2, MYB, MYC, NRAS, PTEN, RAF1
Column: 13039_2020_Article_524.nxml--Oncogenes_and_TSGs
Caption: to harbor oncogenes and tumor suppressor genes (TSG) with an overlap of 40% (Table **1**)  Oncogenes and tumor suppressor genes (TSG), related to human BC [20, 21] and their involvement in gains or loss of copy numbers in JC cell lineNRASMSH2RAF1RARβ2MLH1APCMYBIGFII-RMYCCDKN2A (p16INK4)PTENHRASFGF3CCND1ATMCDKN1B (p27kip1)KRAS2BRCA2Rb1CDH1 (E-cadherin)TP53 (p53)BRCA1ERBB2SERPINB5 (maspin)STK11 (LKB1)SUM of concordance in CNVs of potentially affected regions

Paper: PMC7852212
